Paper: PMC10914347
Gene lists read by software from the paper's tables and supplementary files (Rummagene). Names were converted to human gene symbols, whatever the organism studied; row order is not kept.

Column: v1.xml-Table_1-Nearby_genes
Genes (9): TMEM200C, FOXP2, VGLL3, COL19A1, DCC, FOXP1, CDH8, METTL15, SORCS3
